Paper: PMC9238170
Source: Rummagene, which extracts columns of genes from supplementary tables. Genes are given as human symbols even where the study used another organism, and not in the table's order.

Column: 12920_2022_1294_MOESM9_ESM.xlsx-Table_S6-Table_S6_Association_between_mutation_status_and_location_for_serrated_polyp_samples; 12920_2022_1294_MOESM8_ESM.xlsx-Table_S5-Table_S5_Association_between_mutation_status_and_location_for_adenoma_samples
Caption: polyps, none of the genes were significant altered according to the location (Additional file **9**)  Additional file 9: Table S6. Association between mutation status and location for serrated polyp samples
Genes (17): APC, ATM, BRAF, CTNNB1, EGFR, FBXW7, FGFR3, GNAS, HRAS, IDH2, KRAS, MLH1, PIK3CA, PTEN, SMAD4, TP53, YES1

Column: 12920_2022_Article_1294.nxml--Gene; 12920_2022_1294_MOESM6_ESM.xlsx-Table_S3-Unnamed_2; 12920_2022_1294_MOESM11_ESM.xlsx-Table_S8-Table_S8_Ancestry_background_proportions_for_all_four_ethnic_groups_according_to_mutation_status
Caption: 16 genes between adenoma, sessile serrated lesions and hyperplastic polyps are shown in Table **3**  Frequency of the most common altered genes in different groups of lesionsnAPCTP53KRASBRAFEGFRFBXW7GNASSMAD4CTNNB1PTENPIK3CAMLH1IDH2HRASFGFR3ATM
Genes (16): APC, ATM, BRAF, CTNNB1, EGFR, FBXW7, FGFR3, GNAS, HRAS, IDH2, KRAS, MLH1, PIK3CA, PTEN, SMAD4, TP53
